Paper: PMC2248196
Gene lists read by software from the paper's tables and supplementary files (Rummagene). Names were converted to human gene symbols, whatever the organism studied; row order is not kept.

Column: 1471-2407-8-20.nxml--Unnamed_0
Caption: of 37.0. The PCR assays were assessed since they contained pre-designed primer-probe sets (Table **2**)  Performance of the qPCR. Standard curve results are summarized and the amplification efficiency calculatedGenesPUM1TBPRPLP0ACTBGAPDHB2MABLGUS-B
Genes (6): ACTB, B2M, GAPDH, PUM1, RPLP0, TBP
